Paper: PMC4741482
Source: Rummagene, which extracts columns of genes from supplementary tables. Genes are given as human symbols even where the study used another organism, and not in the table's order.

Column: oncotarget-06-34680.nxml--Gene
Caption: CDKN1A. In total 77,995 variants were called in the 26 tumors (range 755 - 571**3**)  Sanger verified mutationsRNF213CCND1SEPT09KRASKDR (a.k.a. VEGFR2)CSMD3MLH1ERBB4 (a.k.a. HER4)
Genes (5): KRAS MLH1 CCND1 RNF213 CSMD3
